Paper: PMC11936746
Source: Rummagene, which extracts columns of genes from supplementary tables. Genes are given as human symbols even where the study used another organism, and not in the table's order.

Column: pore-31-1612065.nxml-TABLE_1-Other_pathogenic_mutations_identified
Genes (7): CIC, MAP3K4, ATM, YAP1, ERBB4, MECOM, NTRK3

Column: pore-31-1612065.nxml-TABLE_1-Unnamed_1
Genes (7): H3-3A, PDGFRB, EIF1AX, APC, USP9X, MPL, NQO1

Column: pore-31-1612065.nxml-TABLE_1-Unnamed_2
Genes (7): ETV6, TRPV5, FGF23, FANCI, IKBKB, WT1, ATRX

Column: pore-31-1612065.nxml-TABLE_1-Unnamed_3
Genes (7): MCL1, ARID5B, AKT1, SPEN, CTNNB1, DPYD, FANCG

Column: pore-31-1612065.nxml-TABLE_1-Unnamed_4
Genes (6): PIK3R2, IL7R, NAB2, ZFHX3, SMAD4, IDH2

Column: pore-31-1612065.nxml-TABLE_1-Unnamed_5
Genes (6): KDM5C, KLC1, KDR, RNASEH2B, ESR1, FGF4

Column: pore-31-1612065.nxml-TABLE_1-Unnamed_6
Genes (5): IDH1, GNAS, ROS1, BMPR2, FGF19

Column: pore-31-1612065.nxml-TABLE_1-Unnamed_7
Genes (5): ARID1A, SMARCB1, FGF3, POLE, NRAS

Column: pore-31-1612065.nxml-TABLE_1-Unnamed_8
Genes (6): SETBP1, EP300, SLX4, TRIO, HLA-B, EMSY

Column: pore-31-1612065.nxml-TABLE_1-Unnamed_9
Genes (5): JAK3, MEN1, FAM135B, MUTYH, KLF5
